Paper: PMC5896110
Source: Rummagene, which extracts columns of genes from supplementary tables. Genes are given as human symbols even where the study used another organism, and not in the table's order.

Column: 12859_2018_2122_MOESM2_ESM.tsv--gene_symbol
Caption: the publicly available MDS data [17] and our results confirm that mutations in the ZRSR**2**  Tab delimited text file that includes the differentially retained introns, when comparing the ZRSR2mut samples to the controls using the IntEREst-DESeq2. (TSV 634 kb)
Genes (909): TTI1, CRNKL1, CCDC57, REEP6, TCN1, HMMR, RPL7, CKAP5, DRAM2, GOSR1, PTEN, SAFB2, CHD4, FBXL13, ZFYVE1, SLC25A14, MED13L, POLE2, NCAPG2, NUP210, CD47, TCF7L2, TRPV2, STX6, CD84, CCNK, PRORP, CAPN15, NDUFS2, MS4A4A, GPN2, POLDIP2, ADCY7, SLC44A2, NOTCH1, TPR, TRAIP, TRAFD1, TRIM27, ATP6V0A1, AGO2, AGO4, SLC9A7, TAF2, PCTP, SMAP2, INPP5B, CLSTN1, SBNO2, NCOA6, CHST15, CHMP3, PEX16, INSIG1, TSPAN14, PHF21A, HARS2, PEAK3, NEIL3, SCAPER, FAM193A, APBB1IP, P2RY8, E2F2, RINT1, PTK2B, OFD1, NACC2, RABL2B, ARPC1A, SLC35E3, PCGF3, FBP1, CC2D1B, PHKB, KDELR3, DCTN3, LRMDA, JADE2, USP32, DOCK5, EIF3I, BRD3, TRIT1, MAGIX, CBL, SPC24, LAMTOR1, TAB1, E2F3, VAT1, DCAF5, NLRX1, PSME3IP1, DPEP2, RREB1, FAM234A, ARHGAP30, NRBP1, SPAG16, MORN3, TBXAS1, UBAP2, AP3B1, EXOSC2, WASF2, TPCN2, FHIT, SRP68, CHST12, RASGRP1, DRG2, EMC10, TMEM131, AP2A2, RAPGEF1, MLXIP, GBP3, INSR, INO80D, TFE3, NUP160, DNAAF9, STK11, ITGB4, RFX1, UNKL, MED1, PLXNB2, EMC1, HIBADH, WWP2, RPF2, SRI, KDM6B, XPC, LGALS1, VPS13D, WDFY4, PSMC4, TK2, GAB3, MTG2, SRP72, SPOP, RNF123, FRA10AC1, SRPK1, UBE2H, SLC12A6, MCMBP, PPME1, MTMR12, CRADD, ADGRL3, RTN3, NUP155, TRAPPC9, XPNPEP1, UGGT1, TEDC2, PNPLA4, ADAT2, WDFY2, SEC63, TMC4, PKN3, TRIM69, GPCPD1, VAC14, FBXL20, TRERF1, PRRC2B, INTS10, SASS6, LRRC20, LSM5, PPP1R10, SLC37A2, ST6GALNAC2, PIP4K2A, ERP44, DRG1, LARP4B, TPK1, PHYH, FAF2, IFT74, MAP7D3, THOC2, CUL4A, FANCA, SBNO1, NFIC, TAOK2, CMTR1, MYH10, PIGN, ARHGEF6, SNX8, CCDC28B, RAB37, CEP164, NARS1, RNF141, ZNF658, BTAF1, HELQ, DYNC2I2, CD58, P4HA1, ARID3A, ATP2A3, PLAA, TAOK1, ELL, SUDS3, MIB1, RIMOC1, BCKDHA, GPAA1, SAE1, LRCH1, VRK1, SPHK2, F11R, MTBP, HNRNPM, ZNF207, AKAP8L, PPP2R2D, TMF1, SMG6, SCMH1, HMBOX1, NBR1, MBTPS2, CAMKK1, EXD3, CCDC28A, SF3B2, AP1B1, ACOT7, EIF4EBP3, ARHGAP25, IP6K1, NCBP1, RRP12, SUGP1, FCHO2, LSR, IPO4, SPTBN1, CEP135, MIOS, ITPK1, RABEP1, HARS1, C1orf162, USP10, POGZ, NEMP1, JADE1, HIP1, MANSC1, EML3, LARP1, BCL2L13, ALG12, ZNF592, DTHD1, CUL2, CANX, CHPT1, POLR2E, XPO5, TRPC4AP, TRAF7, USP14, ITFG1, VPS16, STK4, EEF1G, EFEMP2, FARSB, DNMT3A, MSH3, ORC1, SFI1, ARPC5, PTPRCAP, RCL1, COPZ1, MROH1, VBP1, RARA, SEC24A, FBL, RETREG3, ERGIC2, DDX46, ZNF148, TJAP1, RAB6A, SLC39A11, SDHC, PDE5A, IPO11, HAL, SETD1B, ZYG11B, SLC9A6, SUMF1, CPT2, APPL1, ZDHHC16, RNF121, ZBED8L, SLC66A1, MTRF1, GPSM3, DIAPH1, CLCN6, STK10, CPT1A, SSR4, GRAMD1B, AHCTF1, ZDHHC14, CRTC1, SPI1, CTDNEP1, MED4, SETD1A, ARNT, MFN2, GAR1, TMEM150A, RPLP1, FANCI, DDX54, DONSON, USP48, HSBP1, E2F1, CUL4B, DCTN6, SRP54, NOL6, CYP4F3, CATSPER1, CSE1L, RNF10, FLYWCH1, TMEM181, TNXB, UBLCP1, POLQ, KLHDC2, NDUFV3, AGPAT3, REPS2, ALG6, GP1BA, POLE, AASDHPPT, PPP6C, DHX16, MBD6, NAA20, NUP37, VASH1, KIF24, UBR3, MED20, STXBP3, SNAP29, MLLT1, SDHA, CRTC3, DNAJC10, PIEZO1, DYNC1LI1, PSMD3, TMEM209, SQOR, SEL1L3, PLCB3, WDR27, SMPDL3B, PARP1, ACO2, TNPO1, RPS27, ITGAM, AXIN1, HM13, BLTP3A, SF3B1, CCDC88B, RFC5, CTNNA3, XRN2, VPS35, TYK2, WLS, ARPC4, TRAPPC8, IPO9, PRICKLE4, TMEM87A, TRAPPC2L, FBRSL1, ZBTB7A, ZNF143, KTN1, COA3, ALG3, PLCB2, ARL16, PXK, JAK3, USP20, LLGL1, TEX2, SLC16A6, MED23, CGRRF1, SGMS1, MORC3, YJU2B, TVP23B, PPP1R12C, NPEPPS, USP16, ZPR1, VPS39, ICE1, XTBD1, KATNIP, E2F4, GFUS, AEBP2, CNBP, SMYD3, TOPBP1, ZCCHC8, FLNA, NRXN2, TCEA2, UBE2K, NOTCH2, EIF3K, LMBR1L, PCID2, TNPO2, PF4, SSU72, ORC3, TGFA, ANGEL1, CLIP1, ST3GAL1, UBE3C, SMS, RASGRP2, RHBDD2, TXLNA, POP4, TAF1C, ASAP1, RNF44, SRSF11, DUSP22, KDM1B, PLA2G6, CNST, FKBP3, TMBIM6, CAMKMT, PITRM1, KNTC1, DERL2, DIAPH2, CDC45, ATP5PB, DDB1, PICALM, RAPGEF6, RHBDD3, DERL1, NAP1L1, CCNT1, GOLGA5, VPS35L, STRADA, CUEDC1, SNX6, RAP1A, MINK1, MAPK3, ELOVL5, TBL1XR1, LAMP2, CAPN1, UPF1, MAU2, CLTC, YIPF4, UBA3, PRIM1, KPNA4, PARP8, ELF4, TNRC18, SEC16A, AGGF1, TRAPPC10, PDS5A, RNF213, KIT, SMG9, STX8, MAP3K6, ARAP1, HUWE1, MYBL2, TMEM161A, XPNPEP3, ZNF516, HMBS, CD99L2, CDC50A, R3HDM2, PACS2, GMEB1, CAPN3, ANTXR2, PHF2, PDHX, ETV6, CTC1, BUB1, PIP5K1C, PRMT3, ACTR10, NLK, TRRAP, CWC22, SAXO6, TGM1, CNEP1R1, STXBP5, TTLL4, CTBP1, GTPBP10, RAI1, MTM1, TBCE, FCHSD2, ATL3, ATG5, HERC2, REPS1, GATD3, KDM4B, IFI16, BCR, SMCHD1, EXOSC10, KIF11, DENND4B, NUP205, FBXO38, SRPK2, PCYT2, MAPK12, RPP30, BABAM1, XRCC5, NUP107, MYO1F, APH1B, MYSM1, SMC1A, IRAG1, KRTCAP2, CLCN7, SLC8B1, MAGT1, PIGB, RNF220, NCLN, PLAGL1, LZTR1, HDAC4, TNRC6B, ACTL6A, MARCHF7, MYO1G, MPHOSPH8, DGCR2, SLC12A7, AFF1, LIMK2, GSAP, NCOR2, ALG5, GSR, COL18A1, PLEKHG3, HDAC7, NAPG, RABGAP1L, IL27, POLA2, C11orf24, TPX2, DCP2, DNAJC11, AKAP10, GCA, TM9SF4, SMARCA4, CHD1L, BRF1, HNRNPLL, PDIA6, VKORC1L1, CYBA, DDX23, DNMT1, BATF, GBP2, IFT122, ZNF217, ZFAND3, PNKD, HSD17B4, ITGAE, TM2D1, EXOSC1, ALG8, PCNX1, NEMP2, HPS1, ZNF609, MAPK1, LMBR1, XXYLT1, MYO7B, ARSG, MBP, LARS2, PRKCZ, CFAP36, MCTS1, CIP2A, CREB1, WDR91, VPS52, ATP6V1D, SMAP1, DIAPH3, HCLS1, INTS8, ALDH16A1, HTT, PRPF3, CRK, DRAP1, DCAF12, ZFHX3, UBL5, TRMT1, SMPD4, RP2, RALBP1, ATXN2, EVI2B, RIN3, NUDCD2, CUL1, CNOT6, HMG20A, CUX1, EXOC5, AP3D1, EXOC1, TMEM33, XRN1, DDTL, ASCC2, NRBF2, CEP295, NUP214, CCDC43, EML2, ZSWIM9, CSNK2A1, GTF2H3, OCRL, BCAS3, KANSL1, MYH9, SPG11, NOL8, FRYL, ZNF273, NAA15, ORAI2, NAT10, SEC11A, C6orf89, PAGR1, PHF19, XPO6, COQ2, MICU1, ZBTB4, LAGE3, CHTF8, GOLM2, MED14, C2CD3, DOCK2, ARPC5L, GSE1, CPPED1, ARF4, CLTCL1, GIGYF2, CIBAR1, NPLOC4, SMC5, KCNAB1, LTA4H, AP3S2, KIFAP3, ZC3H7B, NIPAL3, SIL1, IQGAP3, TBCK, CENPE, CCDC134, EML4, CCDC61, CBFA2T3, IFFO1, SPCS3, IWS1, TPCN1, XPO4, ABCC1, SND1, CDCA7L, CCAR1, GOLGB1, PSAP, POLR2K, ANAPC15, RAP1GAP2, LYRM7, WDFY1, DYRK1A, BRMS1, ATAD2, ANXA5, PFDN1, PAXIP1, GMFB, UFD1, EIF4G1, EXO1, AAK1, FSAF1, WDR41, BRAF, AP4E1, CFB, CHD3, BAZ1B, IGF2R, SPEN, DUS2, MTA1, P2RX7, ZNF850, FH, VPS25, RFX5, NCOR1, NAA38, AHCY, ILK, NRM, MYO15B, BICRAL, RPF1, SPA17, RABGGTA, NFAM1, ZDHHC5, SART1, NMRK1, ZER1, SLC30A5, AP1M1, UBN2, IPO8, BAHCC1, TMEM258, PSMA1, ALDH2, ATP6V1A, CARS1, GNAQ, MAT2B, SMYD2, STARD8, SOX6, LMNB1, GAK, EIF4G3, ATXN10, DCAF8, SUZ12, MACF1, CEP63, PIK3C3, RPL13, TSPAN31, RPP38, SLC7A1, PDCD11, RELCH, MAP2K3, NBPF8, XPO7, CDIN1, RMI2, DDX18, SMARCE1, KMT2E, GM2A, COL4A5, DOCK11, SPTSSA, LIN54, FCHO1, CAMK1, CCPG1, KCNE3, TMEM161B, SLC25A46, EED, LMLN, SACM1L, IKBIP, IFNAR1, ATG9A, CCNT2, ARCN1, SLC30A9, STX10, SIDT2, TOP6BL, GOLGA7, RHOA, ARHGEF2, JAK2, WDTC1, ZC3HC1, UCK2, PPP2R2A, REXO1, OSTF1, ELOF1, CMIP, CRYZL1, CAPNS1, ZDHHC17, MYO18A, PARD3B, INTS4, MLST8, CAMSAP1, SLC66A3, ADAM10, GPN3, KCMF1, PRCC, OXCT1, TASOR, SF3B4, CDK5RAP2, DHX40, NARF, TPP1, STAG2, ZC3H4, WBP2, RESF1, RASGRP4, CNIH4, CRAMP1, SSR2, SPPL2B

Column: 12859_2018_2122_MOESM2_ESM.tsv--collapsed_gene_symbol
Genes (644): MAT2B, GOLGB1, CAPNS1, CC2D1B, NLRX1, SIL1, TRERF1, ZDHHC5, CNST, SMAP2, TBL1XR1, TSPAN14, WDR91, MANSC1, TRMT1, SMYD2, AKAP10, CNIH4, PKN1, TKTL1, EED, MAPK9, SQOR, CCDC57, SPAG16, SEC24A, MLLT1, TMEM150A, REPS2, SCFD1, PPP2R2D, CLTC, ALDH1A1, TRAIP, LITAF, ARL16, CHST12, BATF, DYNC1LI1, CRTC1, CTC1, SMC1A, CTNNBL1, UNC13D, ELOF1, GP1BA, NUP107, NDUFS2, NIPAL3, XRCC5, REEP6, TPM3, ADAM8, DERL1, INTS10, CBFA2T3, PIK3C3, SF3B2, SLC7A1, SNX6, MAP3K6, DENND2D, GSAP, TMCC1, RALB, CSNK2A1, SLC44A2, XRN2, CLN6, AGGF1, ARHGEF2, DTHD1, NEMP1, ELL, NCOA6, SLC25A46, CENPE, USP16, SLC8B1, PCTP, RASGRP1, RP2, FLNA, E2F3, PRICKLE3, FCHO1, PPP6C, NRBF2, MAU2, PHKB, C11orf24, ARF4, SEC11A, UBL5, SRP72, USP14, CEP164, SLC66A3, INSIG1, HELQ, TEX2, RHBDD2, BTAF1, TPP1, WASF2, RIMOC1, CNBP, PLCB3, ALG12, RFX1, POP4, RASGRP2, TMBIM6, IFI16, PLXNB2, CGRRF1, PSME3, ATG5, CUL2, SMS, TMEM141, NRIP1, PHYH, TJAP1, RRP12, ORC3, CLCN7, LMBR1L, NUP210, PRPF3, GALC, RAP1GAP2, SLC25A14, RFC5, ALDH16A1, PTPRCAP, PEX16, ZYG11B, LAGE3, VPS35L, ARPC5L, ATOSB, FBXL20, LMLN, BUB1, NBR1, DPYSL2, ERGIC2, TAGLN2, TFE3, ZNF217, PLCB2, PDCD11, UBR3, SNAP29, TPCN1, PHF19, NUP37, HSBP1, NIBAN2, XPNPEP1, PARP8, IFFO1, SRI, NCLN, EGLN1, RNF10, TLK1, MAP2K3, PCID2, SEMA4A, DCTN3, SSR2, CANX, PSMC4, RACGAP1, STK17B, SMPDL3B, BICRAL, AP3D1, DUSP22, HERC2, FAM117A, LARP4B, CD84, NAP1L1, FARSB, HAL, RPF2, PICALM, CABIN1, USP20, NPLOC4, PFDN5, LRRC20, KPNA1, LMNA, KIF11, PHF2, MAGIX, ATL3, CDC45, SASS6, ATP2A3, SRP68, CTDNEP1, ARHGAP30, RPS27, PCNX1, KCNE3, CCDC61, CD53, STX10, COL4A5, ABCC1, NDUFV3, TMEM161B, JAK3, ZNF658, CATSPER1, INSR, NFIC, MAGT1, TM9SF4, MLXIP, SLC30A5, CRTC3, ANTXR2, CASP8, SMG9, XPC, XPO6, CDK6, LARP1, FBXO38, CWC22, ZNF592, RNF44, UBA3, ALG8, NAA38, PLA2G6, UGP2, GAR1, PF4, PIGN, CLTCL1, POLQ, GM2A, DENND4B, SLC3A2, UVRAG, AKAP8L, KDM1B, ERP44, IDH2, LSR, RNF141, NEMP2, STRADA, SEC63, SPOP, IFNAR1, MIEF1, EXO1, DCAF5, NRBP1, MTG2, HMGB1, NOTCH2, SIN3A, GNAI2, ARHGAP4, USP48, EML4, ZC3H7B, CCDC88C, TOPBP1, PLEKHG3, CUX1, RPLP1, MAPK8, FRYL, MAP7D3, FCHO2, FAM193A, GSR, CIBAR1, PNPLA4, NAA60, ALG5, MTM1, ZNF516, XPO7, CCNY, LIN54, NUP205, TMC4, SKAP2, JADE2, TMEM161A, DDX18, PRIM1, NLK, MFN2, SBNO1, STARD8, ZBTB7A, GFUS, CEP41, GBP3, GSE1, NAT10, ZC3H4, P2RX7, DRG2, DOCK11, SDHA, NCAPG2, TMEM209, RELCH, RNF121, VAT1, MAPK1, MARCHF7, STK10, UBE2J2, COQ2, P4HA1, MYO7B, TYK2, ICE1, SMCHD1, SH3BP2, TFEB, VPS25, CBL, STXBP3, SEL1L3, CMTR1, TRIM27, CCDC88B, SLC39A11, EMC1, SAXO6, NADK, HIPK3, EEF1G, TRAPPC8, AGO2, POLA2, NACC2, C1orf162, GAK, SAE1, UBLCP1, EIF3K, MPV17, ACTL6A, CNEP1R1, TPX2, KDM6B, MED1, LIMS1, GAB3, ARID3A, ACOT7, NFAM1, SMARCE1, DDX46, NUP214, PARP1, WDR41, PXK, CUEDC1, YIPF4, YJU2B, ALDH3B1, DNAJC10, CSE1L, LDLR, MTMR12, TM2D1, MPHOSPH8, FBL, MIOS, OXCT1, TAOK1, DYSF, MYSM1, SRPK1, ATP6V0D1, BCL2L13, CCDC28B, PSMD3, CHD1L, RAB6A, ST6GALNAC2, PHF21A, EXOSC2, RHOA, APBB1IP, STARD3, GPCPD1, SLC9A8, TRAPPC10, CAMKK1, IP6K1, SMARCA4, EMB, NRM, GRAMD1B, SACM1L, RFX5, FBP1, ZFAND3, TCN1, E2F4, AFF1, TMEM33, TPK1, ALDH2, DGKA, OCRL, ERG, UPF1, REPS1, CRK, POLR2K, MED20, ARPC5, NAPG, NARF, SLC30A9, POLE, CYBRD1, NARS1, SNX8, RAPGEF1, AHCY, SLC35E3, NRXN2, TNFAIP8, PRCC, VRK1, SELPLG, SPCS3, ZDHHC17, FLYWCH1, TXLNA, PDS5A, SETD1A, ACSS2, SART3, TTLL4, RAB3IL1, SPTSSA, USP10, SETD1B, GOLGA5, DRAP1, GCA, OFD1, TNIP1, HSD17B4, TGM1, KTN1, LMNB1, GMFB, MXI1, FRA10AC1, ZPR1, APH1B, RALGAPA2, ATP6V1A, CUL4B, SPC24, TNRC6B, GOLM2, AHCTF1, CNOT6, KIFAP3, ADCY7, DHX40, PIP5K1C, HK1, AGPAT3, PPP1R10, IPO8, ALG6, NFKBIL1, BRMS1, POGZ, JADE1, ARHGAP25, SUGP1, EXOSC1, MORN3, HMBS, RASSF1, MTA1, HNRNPLL, CCNT2, MYO1F, CUL1, MS4A4A, SRSF11, GOSR1, ZNF850, ANGEL1, ZNF609, DERL2, CYP4F3, IKBIP, PSAP, AP1M1, PARD3B, SLC16A3, PTK2B, EXD3, NEIL3, SRP54, STK11, ZFYVE1, USP7, WDFY1, XPO4, CHST15, CDK5RAP2, ARCN1, ALOX5AP, SLC66A1, RHBDD3, SLC9A6, SF3B4, ACBD5, STX8, DPEP2, TRPV2, RABL2A, KATNIP, TRAFD1, AIG1, ST3GAL1, VPS35, HCLS1, GPAA1, CAPN1, IQGAP3, IPO9, CDC50A, TEDC2, TRIM69, TVP23B, ADAT2, ITGB4, TRAPPC3, FAF2, WDTC1, WDFY2, MCTS1, DDX23, SMYD3, GNAQ, DNMT1, NMRK1, RIN3, XTBD1, NFE2, ATP6V1D, RPL7, UBE3C, GATD3, LAMP2, NAA20, NUP155, VAV1, ZSWIM9, CCNT1, PSME3IP1, ORC1, KCMF1, GOLGA7, PSMF1, BRAF, SART1, TBXAS1, CD58, DRG1, NEDD1, SBNO2, DCAF12, TAF2, GNG2, ELF4, C2CD3, NPEPPS, SLC37A2, ANAPC5, SUDS3, ATXN2, VBP1, LMBR1, KLF5, SAFB2, DYRK1A, CEP135, ASCC2, RCBTB2, ANXA5, LSM5, HIP1, ZDHHC16, CD99L2, PRMT3, AP2A2, CD47, MROH1, TMEM87A, WDR33, LYRM7, SNUPN, EIF4G3, SSU72, ST3GAL2, SRPK2, AEBP2, XRN1, RBPJ, MYBL2, UGGT1, CAMSAP1, E2F1, NOL6, EXOSC10, FH, RESF1, DNAJB4, NUDCD2, AGO4, OSTF1, UBE2K, ZC3HC1, STAG2
